Paper: PMC11976335
Source: Rummagene, which extracts columns of genes from supplementary tables. Genes are given as human symbols even where the study used another organism, and not in the table's order.

Column: 439_2025_Article_2733.nxml-Table_2-GENE
Genes (29): MED13L, SHANK2, PHF21A, ASH1L, ARID1B, KDM5C, PPP2R5D, UBE3A, ADNP, GRIN2A, PTEN, SYNGAP1, FOXP1, SHANK3, GATAD2B, CTNNB1, EHMT1, WAC, MED12, MBD5, PTCHD1, SATB2, MECP2, SLC6A1, SETBP1, DYRK1A, DEAF1, ANKRD11, CHD8

Column: 439_2025_Article_2733.nxml-Table_3-GENE
Genes (28): GRIA3, PTCHD1, MED12, EHMT1, AP1S2, TANC2, ASH1L, GRIK2, GRIN2A, PPP2R5D, SLC9A6, SCN2A, KIRREL3, GRIN2B, ARID1B, DEAF1, CHD8, TRIO, CNTNAP2, SYNGAP1, KDM5C, MED13L, IQSEC2, CASK, ATRX, PQBP1, IL1RAPL1, MECP2

Column: 439_2025_2733_MOESM2_ESM.xlsx-Table_S2-Gene
Genes (22): KATNAL2, GRIN2A, HDAC4, WAC, TANC2, MED13L, SHANK2, GRIA3, MIB1, PTPN4, ASH1L, IQSEC2, RPS6KA3, CNTNAP2, NLGN3, SETBP1, GRIK2, KIRREL3, MYH10, RELN, MBD5, CHD8

Column: 439_2025_2733_MOESM2_ESM.xlsx-Table_S3-Gene
Genes (55): TUSC3, SLC9A6, CTNNB1, UBE3A, RAB39B, FMR1, ARX, SHANK3, NRXN1, FOXP1, SHANK2, CREBBP, CASK, SYNGAP1, GRIN2B, IL1RAPL1, GATAD2B, KDM5C, RPS6KA3, ASH1L, PTEN, ADNP, PQBP1, RAI1, SLC6A1, ANKRD11, TCF4, OPHN1, ATRX, DEAF1, EHMT1, MEF2C, GRIK2, MED13L, MCPH1, IQSEC2, SATB2, AP1S2, TBR1, WAC, GRIN2A, DYRK1A, CHD8, SCN2A, PHF21A, MECP2, ARFGEF2, ARID1B, PTCHD1, FOXG1, TRIO, CDKL5, MBD5, PHF8, SETBP1
